Paper: PMC6534875
Source: Rummagene, which extracts columns of genes from supplementary tables. Genes are given as human symbols even where the study used another organism, and not in the table's order.

Column: 13073_2019_638_MOESM1_ESM.xlsx-Signature-GeneSymbol
Caption: To build the signature matrix, we collected 5**1**  quanTIseq signature matrix and used RNA-seq data from purified/enriched immune cells. RNA-seq data: cell type, study (full reference in the main text), Pubmed ID, Accession ID, Gene Expression Omnibus (GEO) ID of the sample, FASTQ ID, sequencing platform, read type, read length, link to the raw RNA-seq data. Signature matrix for the cell types: B cells (B.cells), classically activated macrophages (Macrophages.M1), alternatively activated macrophages (Macrophages.M2), monocytes (Monocytes), neutrophils (Neutrophils), natural killer cells (NK.cells), CD4+ T cells (T.cells.CD4), CD8+ T cells (T.cells.CD8), regulatory T cells (Tregs), and dendritic cells (Dendritic.cells). (XLSX 50 kb)
Genes (168): LILRB4 ALDH1A2 CCRL2 TLR4 GUCY1A1 CSTA CD86 FHIT VSIG4 ARHGAP24 ECM1 MAOA FOXP3 PPP2R2B TSPOAP1 LILRA2 ABHD5 GRK3 RTKN2 ZBTB16 SH2D2A TCF4 ACVRL1 TMEM170B NINJ2 SLFN13 CXCL3 EREG CD8B BLNK REPS2 TMEM154 CD36 COLEC12 PDGFD TXK AUTS2 MEF2C CD5 WNT5B CXCL2 BCL11A ENPP2 GAS7 NCALD NRGN PNOC ADAM28 DOCK5 BANK1 CISH FZD1 LAYN CTLA4 WNT7A FXYD6 CYP4F3 TCL1A FCRLA FPR2 ICAM1 PTGS1 CD200 REM2 LRRC4 HLA-DOB GFRA2 FASLG KBTBD11 MLC1 CD72 ICOS HAL ABCB1 TSHZ2 SPIB SERPING1 BLK AFF3 P2RX5 KLHL14 GK5 STAP1 SLC1A3 SAMD3 S1PR5 CLIC2 CCR4 MME CD1D LRRK2 KLRD1 PLTP MS4A4A PDPN TTC38 LRRC32 HPGD TOGARAM2 ADAMDEC1 POU2AF1 GATM YPEL1 VPREB3 GNG7 TTYH2 ARK2C SLC7A8 SQOR CD248 STAT4 LMO2 CLEC4A DAPK2 COLGALT2 FCMR PLEKHF1 ABCB4 KDM1B NUPR1 EOMES CEP19 PALM2AKAP2 TSPAN18 DYSF TMCC3 FHIP2A CD8A PLCL1 CFB HPSE NRG1 KCNJ15 ACE MGAM RALGPS2 TENT5C SLC6A12 CEACAM1 BTNL8 MATK DGAT2 DPEP3 INHBA IL1R1 ADGRG3 FCGBP TRAT1 TREM2 EBF1 C5AR2 RNF144B LY96 PPP1R3B TECPR2 RNASE6 PCDH9 SBK1 HOPX NLRC3 SMARCD3 CD19 GNG2 TLR1 SEMA3G SLC2A6 GCNT4 PYHIN1
